Paper: PMC9918674
Source: Rummagene, which extracts columns of genes from supplementary tables. Genes are given as human symbols even where the study used another organism, and not in the table's order.

Column: NIHMS1852295-supplement-MMC1.docx-0-Reactivity
Caption: cells [25]. All antibodies, conjugates, and stains used in this study are listed in **Supplementary Table S1**
Genes (15): CD14, NCAM1, CD34, ITGA6, CD4, CD38, THY1, CD8A, CD19, PTPRC, IDO1, CCR7, CD33, TFRC, FOXP3
